Source: Rummagene, which extracts columns of genes from supplementary tables. Genes are given as human symbols even where the study used another organism, and not in the table's order.

Genes (57): AFP, AGR2, AHSG, ALB, APOH, CHGA, CSPG4, CXCL13, CXCL14, DLL3, E2F1, EFHD1, EZH2, FABP1, FAT1, FAT2, FGB, FGG, FOLH1, FOXA2, GAGE1, GPC3, GPR143, HOXB13, IL13RA2, KLK2, KLK3, MAGEA1, MAGEA2, MAGEA4, MAGEA6, MAGEC2, MGP, MLANA, MUC16, MYC, PGR, PIP, PMEL, POU3F2, PRAME, RBP4, SCGB2A1, SERPINA3, SFRP1, SFRP2, SOX10, STEAP2, SYP, TACSTD2, TF, TFAP2C, TMPRSS2, TMPRSS4, TNC, TYRP1, WFDC2
Column: 41467_2024_55140_MOESM5_ESM.xlsx-ddPCR_probes-Primer

Genes (33): APOB, ARHGAP26, ASXL2, CACNA1D, CBLB, CCND3, CDH1, DNMT3A, EXT1, EXT2, EZH2, FAT1, GABRA6, GNA13, GPS2, ING1, KMT2C, KMT2D, MAP2K2, MSH6, NOTCH1, NSD1, PBRM1, POLE, RECQL4, RUNX1, SMARCA4, SPEN, STK11, TCF7L2, TNFAIP3, TRRAP, WHR1
Column: 41467_2024_55140_MOESM6_ESM.xlsx-GU-1_CTC_VUS-Variants_of_unknown_significance_VUS_in_CTCs_displaying_CNVs_from_patient_GU-1

Genes (30): ACTB, APOB, ASXL2, B2M, CDKN2A, CHD2, DDX3X, DNMT3A, ERBB3, ESR1, EXT1, FANCD2, FAT1, GRIN2A, H1-2, H1-4, HUWE1, IL6ST, IRF4, JAK1, JAK3, KMT2A, MXRA5, MYC, NF1, PBRM1, RECQL4, TRAF7, TRPS1, TSC2
Column: 41467_2024_55140_MOESM6_ESM.xlsx-GU-2_CTC_VUS-Variants_of_unknown_significance_VUS_in_CTCs_displaying_CNVs_from_patient_GU-2

Genes (8): CDH1, ERBB2, NRAS, PTCH1, PTEN, PTPRO, RET, ROS1
Column: 41467_2024_55140_MOESM7_ESM.xlsx-GU-1_clinical_genetic_tests-FoundationOne_Liquid_CDx_-_Tissue_10_11_2019

Genes (7): APC, FLT4, JAK1, MYC, NTRK3, POLQ, TP53
Column: 41467_2024_55140_MOESM7_ESM.xlsx-GU-2_clinical_genetic_tests-Caris_Life_Sciences_-_Tissue_9_27_2023

Genes (1973): AAMP, ABCF3, ABHD12, ABHD2, ACADSB, ACADVL, ACAT1, ACLY, ACP3, ACP6, ACRBP, ACSL1, ACSL3, ACTB, ACTG1, ACTL6A, ACTN4, ACTR1A, ACTR3, ADAM15, ADAM7, ADAM9, ADAR, ADI1, ADIPOR1, ADIRF, ADPRS, ADRM1, AGFG1, AGPAT1, AGPAT3, AGR2, AGR3, AGTRAP, AHSA1, AIDA, AIMP2, AK2, AK3, AK4, AKIRIN1, AKIRIN2, AKR1A1, AKT3, ALAS1, ALCAM, ALDH1A3, ALDH2, ALDH9A1, ALDOA, ALG2, ALG3, ALG8, ALKBH2, ALKBH5, ALOX12, AMD1, AMOTL2, ANAPC11, ANAPC13, ANG, ANK3, ANKH, ANKRD10, ANKRD13C, ANKRD40, ANKS3, ANP32A, ANP32E, ANXA11, ANXA2, ANXA5, ANXA7, AP1M2, AP1S2, AP2A1, AP2M1, AP2S1, AP3S1, APEH, APIP, APLP2, APMAP, APOD, APOL2, APOL3, APOOL, APPBP2, APPL2, AQP3, ARAF, ARCN1, ARF1, ARF3, ARF4, ARF5, ARF6, ARFGAP3, ARFIP1, ARFIP2, ARHGAP29, ARHGAP5, ARHGDIA, ARHGEF37, ARIH2, ARL1, ARL2BP, ARL3, ARL4A, ARLN, ARNT, ARPC1A, ARPC1B, ARPC2, ARPC3, ARPC4, ARPC5, ARPP19, ARRDC1, ARSA, ASAH1, ASB8, ASNS, ASRGL1, ATAD1, ATE1, ATF3, ATF4, ATOX1, ATP13A3, ATP1A1, ATP1B1, ATP2A2, ATP5F1A, ATP5F1B, ATP5F1C, ATP5IF1, ATP5MC1, ATP5MC2, ATP5MC3, ATP5MG, ATP5PO, ATP6AP1, ATP6V0A1, ATP6V0B, ATP6V0C, ATP6V0E1, ATP6V1E1, ATP6V1F, ATP6V1G1, ATXN10, ATXN7L3B, AUP1, AVL9, AXIN1, AZGP1, AZI2, AZIN1, B2M, B4GALT1, BABAM1, BACE2, BAD, BAG3, BAG6, BAIAP2L1, BANF1, BASP1, BAZ2A, BBC3, BCAM, BCAP31, BCAS2, BCAS4, BCAT2, BCKDK, BCL2L1, BCOR, BET1L, BEX3, BIK, BIRC2, BLCAP, BLOC1S6, BLTP2, BMPR1B, BMS1, BNIP3, BNIP3L, BOLA1, BOLA3, BPGM, BPNT2, BRD2, BRIX1, BRK1, BROX, BSDC1, BSG, BTBD1, BTF3, BTG1, BUB3, BUD31, BZW1, BZW2, C12orf75, C15orf61, C1D, C1QBP, C1orf116, C1orf198, C2orf69, C5orf15, C6orf62, C8orf33, CALM2, CALM3, CALR, CALU, CANT1, CANX, CAP1, CAPN2, CAPRIN1, CAPZB, CAST, CBL, CBR1, CCDC127, CCDC186, CCDC28A, CCDC47, CCDC59, CCDC6, CCDC85C, CCDC86, CCN1, CCND1, CCND3, CCNG1, CCNK, CCT2, CCT3, CCT4, CCT5, CCT6A, CCT7, CCT8, CD151, CD164, CD24, CD276, CD2AP, CD2BP2, CD320, CD44, CD47, CD59, CD63, CD74, CD9, CDC42, CDC42EP1, CDCP1, CDH1, CDH26, CDK19, CDK2AP1, CDK2AP2, CDK4, CDKN1A, CDKN1B, CDKN2B, CDR2, CEBPG, CELF1, CERS2, CERS4, CERS6, CFB, CFL1, CGN, CHAC1, CHAMP1, CHCHD1, CHCHD2, CHD1, CHD4, CHLSN, CHMP2A, CHMP2B, CHP1, CHPF, CHPF2, CHPT1, CHTF8, CHTOP, CIAO1, CIAO2A, CIAO2B, CIRBP, CIRSR, CKAP4, CKB, CKS1B, CLDN3, CLDN4, CLDN7, CLIC1, CLNS1A, CLPP, CLSTN2, CLTA, CLU, CMPK1, CMTM5, CMTM6, CNBP, CNDP2, CNIH1, CNIH4, CNN3, CNOT12, CNOT2, CNOT3, CNOT7, COA3, COA4, COASY, COBLL1, COMMD10, COMMD5, COMT, COPB1, COPB2, COPE, COPG1, COPRS, COPS6, COTL1, COX17, COX4I1, COX5A, COX5B, COX6A1, COX6B1, COX6C, COX7A2, COX8A, CPD, CPEB4, CPSF6, CRB3, CREB3, CREB3L4, CREBZF, CRELD1, CRISP3, CRK, CRTC2, CRY1, CRYL1, CSDE1, CSGALNACT1, CSNK1A1, CSNK1D, CSNK2A1, CSNK2B, CSRNP1, CSRP1, CST3, CSTB, CTBP1, CTBP2, CTBS, CTDSP1, CTDSP2, CTNNA1, CTNNB1, CTNNBIP1, CTSA, CTSD, CTTN, CUEDC2, CUTA, CWH43, CXADR, CYB561, CYB5A, CYB5R1, CYC1, CYCS, CYSTM1, CYTH2, CZIB, DAD1, DAG1, DAP, DAP3, DAPK3, DAZAP2, DCAF6, DCTN2, DCUN1D5, DDAH2, DDOST, DDRGK1, DDX21, DDX24, DDX3X, DDX5, DDX54, DDX6, DEDD2, DEGS1, DERA, DGUOK, DHCR24, DHCR7, DHPS, DHRS13, DHRS7, DHX15, DIP2B, DIPK1A, DLD, DMTN, DNAJA1, DNAJB1, DNAJB12, DNAJC1, DNAJC12, DNAJC19, DNAJC3, DNAJC4, DNM2, DNPH1, DOP1B, DPF2, DPH3, DPM1, DPP7, DPY30, DRAP1, DRG1, DSC2, DSTN, DTX3, DTX3L, DUSP1, DUSP14, DUSP3, DUSP5, DYNC1LI1, DYNLL1, DYNLRB1, DYNLT1, DYRK4, E4F1, ECH1, ECHS1, ECI1, EDF1, EEF1A1, EEF1E1, EEF1G, EEF2, EEIG1, EFNA1, EFNA4, EHF, EID1, EIF1, EIF1AX, EIF2A, EIF2S2, EIF2S3, EIF3A, EIF3B, EIF3D, EIF3E, EIF3F, EIF3G, EIF3H, EIF3I, EIF4B, EIF4EBP1, EIF4G1, EIF4G2, EIF4H, EIF5, EIF5A, EIF5AL1, EIF6, ELAPOR1, ELF3, ELL2, ELMO2, ELOC, ELOF1, ELOVL1, ELOVL5, EMC2, EMC3, EMC4, EMD, ENO1, ENPP4, ENPP5, ENSA, EPC1, EPCAM, EPHX1, EPN1, EPRS1, ERBB2, ERBIN, ERG28, ERGIC1, ERGIC3, ERI3, ERLIN2, ERP29, ERRFI1, ESYT1, ETFA, ETFB, EZR, F11R, F13A1, F2RL1, FAAP20, FAHD1, FAM110B, FAM114A1, FAM162A, FAM174B, FAM222B, FAM43A, FAM50A, FAM53C, FARS2, FARSA, FAS, FASN, FASTKD4, FAU, FBL, FBP1, FBRS, FBXL15, FBXL5, FBXO42, FBXO6, FBXO7, FBXO9, FEM1C, FERMT3, FIBP, FIS1, FKBP11, FKBP1A, FKBP4, FKBP5, FLAD1, FLII, FLOT1, FOLH1, FOXA1, FOXO3, FOXP1, FRG1, FSTL1, FSTL3, FTH1, FTL, FUBP1, FUNDC2, FXR1, FXYD3, FZD4, FZD5, FZD6, G3BP1, GABARAP, GABARAPL1, GABARAPL2, GABRB3, GAK, GALNT18, GALNT2, GALNT7, GANAB, GAPDH, GATAD2B, GATD3, GBA1, GCAT, GCC2, GCLM, GDE1, GDF15, GDI1, GDI2, GFPT1, GHITM, GLMP, GLO1, GLT8D1, GLUL, GM2A, GMDS, GMPR, GNB1, GNB2, GNG12, GNG5, GNL2, GNL3, GNS, GOLGA4, GOLGA7, GOLM1, GOLM2, GOLPH3, GOLPH3L, GOLT1B, GORASP1, GORASP2, GOT2, GPAA1, GPAT4, GPI, GPR160, GPT2, GPX1, GRHL2, GRHPR, GRINA, GRN, GSDMD, GSE1, GSKIP, GSPT1, GSS, GSTA4, GSTO1, GTF2H5, GTF3C6, GTPBP1, GTPBP4, GUCY1A1, GUK1, GULP1, GYG1, H1-10, H1-4, H2AC20, H2AC6, H2AJ, H2AZ1, H2BC12, H3-3B, HACD3, HADHA, HAGH, HAX1, HBP1, HCCS, HDHD3, HDLBP, HERC4, HERPUD1, HEXB, HGD, HGSNAT, HID1, HIGD1A, HIGD2A, HIKESHI, HINT1, HIPK2, HK1, HLA-A, HLA-B, HLA-C, HLA-DMB, HLA-DQB1, HLA-DQB2, HLA-DRA, HLA-DRB1, HLA-E, HLCS, HM13, HMG20B, HMGB1, HMGN1, HMGN2, HMGN4, HNRNPA1, HNRNPA2B1, HNRNPA3, HNRNPC, HNRNPF, HNRNPH1, HNRNPL, HNRNPU, HNRNPUL1, HOXB13, HP1BP3, HPCAL1, HPF1, HPN, HSBP1, HSD17B10, HSD17B4, HSD17B8, HSP90AA1, HSP90AB1, HSP90B1, HSPA1A, HSPA1B, HSPA5, HSPA8, HSPA9, HSPB8, HSPBP1, HSPD1, HSPE1, HTATIP2, HTATSF1, HTRA2, HYOU1, IAH1, IDH2, IDH3G, IER2, IER3IP1, IFI35, IFITM3, IFNGR1, IFNGR2, IFRD1, IFT27, IFT57, IGF1R, IGFBP2, IL2RG, IL32, IL7, ILF2, ILF3, IMP3, IMPDH2, INPP5K, INSIG2, INSR, IPO4, IPO5, IQGAP1, IRF3, IRF6, IRF7, IRS2, ISCU, ISG15, ISG20, ITFG1, ITGAV, ITGB1, ITGB5, ITM2A, ITM2B, JAG1, JAGN1, JKAMP, JOSD1, JTB, JUN, JUNB, KAT6A, KBTBD2, KCNN4, KCTD10, KCTD20, KDELR1, KDELR2, KEAP1, KHDC4, KHDRBS1, KHSRP, KIAA0319L, KIAA1143, KIF5B, KIFBP, KLF6, KLHDC3, KLK2, KLK3, KLK4, KPNB1, KRT18, KRT19, KRT8, KRTCAP2, KRTCAP3, KXD1, LAGE3, LAMB2, LAMC1, LAMP1, LAMP2, LAMTOR1, LAMTOR2, LAMTOR5, LAPTM4A, LARP1, LASP1, LDAF1, LDHA, LDLRAD3, LDLRAP1, LGALS3BP, LGALS8, LIMCH1, LIN7A, LIN7C, LITAF, LMAN1, LMAN2, LMBR1, LMF2, LPIN2, LRATD1, LRIF1, LRP11, LRPAP1, LRRC41, LRRC42, LRRC59, LSM1, LSM12, LSM14A, LSM3, LSM4, LSM5, LSM6, LSM7, LSR, LTAP1, LTBP3, LUZP1, MAEA, MAF1, MAFF, MAGED1, MAGED2, MAGOH, MAL2, MAN1B1, MAN2B1, MANBAL, MANF, MANSC1, MAP2K3, MAP3K13, MAP4, MAP7D1, MAPK1IP1L, MAPKAP1, MAPRE1, MARCHF2, MARCHF5, MARCHF6, MARCKS, MARCKSL1, MARVELD2, MAT2A, MAT2B, MAX, MAZ, MBNL2, MBOAT7, MBP, MCL1, MCRIP1, MCRS1, MDH1, MDH2, MEA1, MEAF6, MED10, MED15, MED29, MED8, MEF2D, METTL22, METTL27, MGAT1, MGMT, MGST1, MGST2, MGST3, MIA2, MIA3, MID1, MIDN, MIEN1, MINPP1, MIOS, MIPEP, MIX23, MLX, MMAB, MMADHC, MOGAT2, MORF4L1, MORF4L2, MPC2, MPL, MPST, MPZL1, MRFAP1, MRPL11, MRPL12, MRPL14, MRPL15, MRPL18, MRPL20, MRPL28, MRPL3, MRPL33, MRPL34, MRPL36, MRPL37, MRPL38, MRPL42, MRPL47, MRPL51, MRPL53, MRPL54, MRPL58, MRPL9, MRPS16, MRPS18A, MRPS18B, MRPS2, MRPS21, MRPS22, MRPS23, MRPS26, MRPS28, MRPS33, MRPS34, MRPS35, MRPS6, MRPS7, MRTFA, MSMB, MSRB1, MT2A, MTCH2, MTERF2, MTFR1, MTHFD2, MTHFR, MTIF3, MTMR2, MTUS1, MTX1, MUC3A, MYDGF, MYH9, MYL12A, MYL12B, MYO1C, MYO5C, MYO6, N4BP1, NAA10, NAA20, NAA38, NAA50, NAA60, NAAA, NACA, NADK2, NANS, NAP1L1, NAPG, NAXE, NBDY, NBPF10, NBR1, NCK1, NCOA4, NDFIP1, NDRG1, NDUFA1, NDUFA13, NDUFA2, NDUFA7, NDUFA8, NDUFA9, NDUFAB1, NDUFAF3, NDUFB1, NDUFB11, NDUFB4, NDUFB5, NDUFB8, NDUFB9, NDUFC1, NDUFS6, NDUFS8, NDUFV2, NDUFV3, NECAP2, NECTIN2, NEDD4L, NEDD8, NEDD9, NEK6, NELFE, NENF, NET1, NEU1, NFE2L1, NFIC, NFIX, NFKBIE, NFKBIL1, NFYC, NGDN, NGRN, NHP2, NHSL3, NIBAN2, NIFK, NINJ1, NIPSNAP1, NIPSNAP2, NIPSNAP3A, NIT2, NKX3-1, NMD3, NME1, NME3, NME4, NONO, NOP10, NOP56, NOPCHAP1, NPC2, NPDC1, NPM1, NPTN, NPY, NQO1, NR1H2, NRGN, NSA2, NSF, NSFL1C, NSMCE4A, NSUN2, NUBP2, NUCB1, NUCB2, NUCKS1, NUDC, NUDT16L1, NUDT2, NUDT22, NUP37, NUP50, NUPR1, NUTF2, OAS2, OAS3, OAZ2, OCIAD1, OCIAD2, ODC1, OR51E1, ORC3, ORMDL2, OS9, OSBP, OSBPL8, OSER1, OST4, OSTC, OSTM1, P4HB, P4HTM, PABPC1, PAF1, PAK2, PANK3, PAPSS1, PAPSS2, PARK7, PBXIP1, PCBD1, PCBP2, PCCB, PCGF1, PCID2, PCYOX1, PDCD4, PDHX, PDIA3, PDIA5, PDIA6, PDLIM1, PDLIM3, PDLIM5, PDP1, PDPK1, PDS5B, PDZD11, PEA15, PEBP1, PEF1, PEPD, PER1, PERP, PES1, PEX11B, PEX13, PF4, PFN2, PGC, PGD, PGK1, PGM2, PGM3, PGRMC1, PHB1, PHB2, PHF1, PHLDA2, PHPT1, PHYKPL, PIAS2, PIAS3, PICALM, PIGK, PIGT, PIM3, PIN1, PIP5K1A, PITPNA, PKIB, PKM, PKN1, PKP3, PLA2G2A, PLA2G7, PLAAT3, PLAAT4, PLD3, PLEKHB2, PLEKHJ1, PLIN3, PLPBP, PLPP1, PLPP2, PLPP5, PLXNB2, PM20D2, PMF1, PMM2, PMVK, PNPLA8, PNRC1, PNRC2, POFUT2, POGZ, POLB, POLD2, POLD4, POLR1D, POLR2E, POLR2F, POLR2G, POLR2H, POLR2J, POLR2K, POLR2L, POP7, PPA1, PPA2, PPBP, PPHLN1, PPIA, PPIB, PPIC, PPM1G, PPME1, PPP1CA, PPP1CB, PPP1CC, PPP1R11, PPP1R15A, PPP1R15B, PPP1R2, PPP2CA, PPP2CB, PPP2R1A, PPP2R5D, PPP3CA, PPP4R1, PPP4R2, PPP6R3, PRAC1, PRDX1, PRDX3, PRDX5, PRDX6, PRELID1, PRKAB2, PRKCD, PRKCSH, PRKDC, PRLR, PRMT1, PRMT5, PRPF31, PRPF40A, PRPF8, PRPSAP1, PRR15L, PRR16, PRRC1, PRSS23, PRSS8, PRUNE2, PSAP, PSAT1, PSENEN, PSMA1, PSMA2, PSMA3, PSMA4, PSMA5, PSMA6, PSMB1, PSMB10, PSMB2, PSMB3, PSMB4, PSMB5, PSMB6, PSMB7, PSMB8, PSMB9, PSMC1, PSMC2, PSMC3, PSMC4, PSMC5, PSMC6, PSMD1, PSMD11, PSMD13, PSMD2, PSMD3, PSMD4, PSMD8, PSME1, PSME2, PSME3, PSMF1, PSMG3, PTBP1, PTCRA, PTEN, PTGES, PTGES3, PTGR1, PTGS1, PTP4A1, PTP4A2, PTPN11, PTRH1, PTRH2, PTTG1IP, PUF60, PXN, PYCR1, PYGB, PYGO2, PYM1, QDPR, QSOX1, RAB10, RAB11A, RAB14, RAB18, RAB1A, RAB1B, RAB25, RAB2A, RAB35, RAB3B, RAB40C, RAB4A, RAB5A, RAB5B, RAB5C, RAB6A, RAB7A, RAB8A, RABAC1, RABGEF1, RABIF, RABL2B, RAC1, RACK1, RAD1, RAMP1, RAN, RANBP1, RANBP3, RAP1B, RAP2B, RASD1, RASEF, RASSF3, RB1CC1, RBCK1, RBM23, RBM27, RBM3, RBM39, RBM4, RBM42, RBM47, RBM8A, RBPMS2, RBX1, RCN1, RCN2, RDH11, REEP5, REEP6, REL, RELA, RELB, RER1, RETREG2, RETREG3, REX1BD, RFC1, RFX5, RGS10, RGS18, RHBDD2, RHBDD3, RHOA, RHOB, RHOC, RHOD, RHOU, RHPN2, RIF1, RIPK2, RMDN1, RMND5A, RMND5B, RNASE4, RNF11, RNF115, RNF130, RNF141, RNF167, RNF181, RNF185, RNF4, RNF6, RNH1, RNPS1, ROGDI, RORB, RORC, RPL10, RPL11, RPL12, RPL13A, RPL15, RPL18, RPL19, RPL22, RPL23A, RPL26L1, RPL27, RPL28, RPL29, RPL3, RPL30, RPL36AL, RPL4, RPL5, RPL6, RPL7, RPL7A, RPL7L1, RPL8, RPLP0, RPLP1, RPLP2, RPN1, RPN2, RPS11, RPS12, RPS13, RPS14, RPS16, RPS2, RPS20, RPS23, RPS27, RPS27A, RPS4X, RPS4Y1, RPS5, RPS6, RPS7, RPS8, RRAGA, RRAGC, RRAS, RRP7A, RSL1D1, RSL24D1, RSU1, RTCB, RTKN, RTL8C, RTN3, RTN4, RTRAF, RYBP, S100A10, S100A11, SAMM50, SAP18, SAR1A, SAR1B, SARAF, SBDS, SCAF1, SCAMP2, SCAMP3, SCAMP4, SCAND1, SCARB2, SCMH1, SCOC, SCUBE2, SCYL2, SDC1, SDC2, SDF2, SDF2L1, SDHC, SDHD, SEC11A, SEC11C, SEC13, SEC23B, SEC23IP, SEC24B, SEC24C, SEC31A, SEC61A1, SEC61B, SEC61G, SECISBP2, SECISBP2L, SELENBP1, SELENOF, SELENOK, SELENOM, SELENOS, SELENOT, SELENOW, SEPTIN7, SERBP1, SERHL2, SERINC1, SERINC2, SERINC3, SERINC5, SERP1, SERPINB11, SERPINB6, SERTAD1, SET, SETD5, SETD7, SETX, SF1, SF3A1, SF3A3, SF3B4, SF3B5, SFN, SFT2D1, SH3BGRL3, SH3RF1, SHC1, SHISA5, SHOC2, SIL1, SIPA1, SKIC8, SKIL, SKP1, SLC12A2, SLC17A5, SLC1A1, SLC1A5, SLC22A3, SLC25A1, SLC25A11, SLC25A17, SLC25A22, SLC25A3, SLC25A33, SLC25A36, SLC25A38, SLC25A39, SLC25A5, SLC2A12, SLC30A9, SLC35A1, SLC35B2, SLC35F2, SLC35F5, SLC35F6, SLC38A2, SLC39A6, SLC39A9, SLC3A2, SLC41A2, SLC44A4, SLC45A3, SLC50A1, SLC60A1, SLC67A1, SLC75A1, SLC7A1, SLC7A2, SLC7A8, SLC9D1, SLIRP, SMAD2, SMAD5, SMARCE1, SMCO4, SMDT1, SMIM14, SMIM19, SMIM20, SMIM7, SMOX, SMS, SMYD3, SNAP23, SNAPIN, SND1, SNRPA, SNRPB, SNRPB2, SNRPC, SNRPD1, SNRPD2, SNRPD3, SNRPF, SNRPG, SNU13, SNX1, SNX14, SNX17, SNX2, SNX27, SNX3, SNX4, SOCS2, SOD1, SOD2, SORD, SOX9, SP1, SPAG7, SPARC, SPATA2L, SPCS1, SPCS2, SPINT1, SPINT2, SPOCK1, SPON2, SPRYD3, SPSB3, SQOR, SQSTM1, SRA1, SRF, SRI, SRP72, SRP9, SRPRA, SRPRB, SRSF2, SRSF5, SRSF6, SRSF7, SS18, SS18L2, SSBP3, SSR1, SSR2, SSR3, SSR4, SSRP1, SSU72, SSX2IP, STAG2, STARD7, STAT3, STAU1, STEAP1, STEAP2, STEAP4, STIP1, STK39, STRADB, STRAP, STRN3, STT3A, STX12, STX5, STXBP2, SUB1, SUMO1, SUMO2, SUMO3, SUN1, SURF4, SVIP, SYBU, SYNGR2, SYNJ2, SYPL1, SYS1, SYT7, SZRD1, TACC1, TACSTD2, TAF7, TAF9, TAGLN2, TALDO1, TAPBP, TARS1, TAX1BP1, TBC1D14, TBC1D15, TBCA, TBCB, TBCC, TBL1XR1, TBL3, TBPL1, TBX3, TCEAL3, TCEAL8, TCP1, TECR, TFEB, TFG, TGIF1, TGM2, TGOLN2, THBS1, THEM6, THOC6, THOC7, THRAP3, THRB, THUMPD1, THUMPD3, TIAL1, TICAM1, TIMM23, TIMM50, TINF2, TIPARP, TJP1, TLCD1, TLE3, TM2D2, TM4SF1, TM7SF2, TM9SF1, TM9SF2, TM9SF3, TM9SF4, TMBIM4, TMBIM6, TMCC3, TMCO1, TMED1, TMED10, TMED2, TMED3, TMED4, TMED9, TMEFF2, TMEM106C, TMEM115, TMEM123, TMEM125, TMEM134, TMEM141, TMEM147, TMEM14A, TMEM14B, TMEM167A, TMEM175, TMEM179B, TMEM205, TMEM219, TMEM254, TMEM265, TMEM33, TMEM35B, TMEM45B, TMEM50A, TMEM50B, TMEM54, TMEM59, TMEM69, TMEM70, TMEM87A, TMEM9, TMEM98, TMEM9B, TMOD3, TMPO, TMPRSS2, TMSB4X, TMTC3, TMX2, TNFAIP3, TNFRSF12A, TNFRSF19, TNFRSF21, TNIP1, TOB1, TOB2, TOLLIP, TOMM22, TOMM6, TOR1AIP1, TP53, TP53I11, TPD52, TPI1, TPM3, TPM4, TPP1, TPRA1, TRA2A, TRADD, TRAF4, TRAM1, TRAP1, TRAPPC4, TREML1, TRIB1, TRIB3, TRIM26, TRIM27, TRIM36, TRIM44, TRIM8, TRIOBP, TRIP11, TRIQK, TRIR, TRMT112, TRPC4AP, TRPM4, TRPT1, TSC22D1, TSC22D2, TSC22D4, TSFM, TSG101, TSPAN1, TSPAN13, TSPAN15, TSPAN3, TSPAN8, TSPO, TSPYL2, TSR1, TSTD1, TTC1, TTC17, TTI1, TUBA1A, TUBA1B, TUBA1C, TUBA4A, TUBB, TUBB2A, TUBB4B, TUFM, TUFT1, TUSC2, TUSC3, TWF1, TXN, TXNDC9, TXNL1, TXNRD1, U2AF1, UAP1, UBA5, UBA52, UBALD1, UBAP1, UBAP2L, UBB, UBC, UBD, UBE2B, UBE2D2, UBE2D3, UBE2I, UBE2K, UBE2L3, UBE2L6, UBE2M, UBE2N, UBE2Z, UBFD1, UBL4A, UBL5, UBL7, UBXN1, UBXN2A, UBXN4, UFD1, UFM1, UGDH, UGP2, UNC119, UNC13B, UQCC2, UQCR10, UQCR11, UQCRB, UQCRC1, UQCRC2, UQCRFS1, UQCRH, UQCRQ, UROS, USP10, USP22, USP39, USP47, USP54, UVRAG, VAMP3, VAMP8, VAPA, VAT1, VBP1, VCF1, VCP, VDAC1, VDAC2, VEGFA, VEZT, VMA21, VMP1, VPS25, VPS26A, VPS26C, VPS28, VPS29, VPS35, VPS37C, VPS45, VPS72, VSTM2L, VTI1B, WAC, WARS1, WASF2, WASL, WBP11, WBP2, WDR1, WDR26, WDR45, WDR45B, WEE1, WNK1, WNK4, WRNIP1, WSB2, WTAP, XBP1, XPO1, XRN2, YARS1, YEATS4, YIF1A, YIF1B, YIPF2, YIPF3, YJU2, YPEL5, YTHDF3, YWHAB, YWHAE, YWHAH, YWHAQ, YWHAZ, ZBTB10, ZBTB21, ZBTB38, ZBTB7A, ZBTB7B, ZC3H11A, ZC3H14, ZCCHC17, ZCRB1, ZDHHC12, ZDHHC5, ZDHHC9, ZFAND1, ZFAND5, ZFAND6, ZFP36, ZFP36L1, ZFP91, ZG16B, ZKSCAN1, ZMPSTE24, ZMYND11, ZNF148, ZNF217, ZNF331, ZNF350, ZNF511, ZNF580, ZNF652, ZNF664, ZNF672, ZNF687, ZNHIT1, ZRANB1
Column: 41467_2024_55140_MOESM9_ESM.xlsx-Up_in_EpCAM_PSMA-positive_CTCs-Symbol

Genes (481): AASS, ABCA5, ABCB5, ABCB9, ABCC9, ABLIM1, ACVR2A, ADAM11, ADAM32, ADCY7, ADGRG6, AFMID, AFP, AGBL5, AGT, AHI1, AKIP1, AKNA, ALPK1, ALS2CL, ANK2, ANKRD30A, ANKRD30B, ANKRD30BL, ANKRD36, ANKRD36B, ANKRD55, ANO3, ANPEP, APC, APOBEC3A, APOBEC3G, ARAP2, ARHGAP15, ARHGEF6, ARID4A, ARL17A, ARL6IP4, ARRDC4, ARSB, ASF1A, ASTN2, ATAD2B, ATCAY, ATG2B, ATM, ATP8B4, ATXN7L2, BANP, BHLHE40, BRIP1, BSCL2, BTBD9, BUB1, C12orf43, C12orf57, C9orf72, CACNA2D1, CALCRL, CAPRIN2, CARMIL3, CATSPERE, CATSPERT, CC2D2A, CCDC122, CCDC30, CCDC38, CD101, CD163L1, CD19, CD244, CD300E, CD69, CD96, CDC25B, CDH2, CDK11B, CEBPD, CEP104, CEP135, CHGB, CHL1, CIC, CKMT1A, CLCN4, CLEC2D, CLIP2, CLSPN, CNTN5, COL18A1, COL24A1, COPS4, COX18, CPA3, CPAP, CRACR2B, CRX, CSKMT, CTC1, CTSC, CXCL8, CYLC2, CYP7B1, CYSLTR2, DAGLB, DCP2, DCST2, DERL3, DGKH, DHX38, DHX40, DIP2A, DKK2, DLG1, DMPK, DNAH5, DNER, DNM1L, DNTTIP1, DSG3, DST, DSTYK, DYDC1, E2F7, EDRF1, EHD2, EOGT, EPCIP, EPG5, EPSTI1, ERCC2, ETFBKMT, FAM161A, FAM227A, FAM228B, FANCD2, FAT4, FBXL2, FBXO47, FER, FGF5, FKBP14, FOXK1, FOXO1, FRA10AC1, FRY, FSD2, FSTL4, GABRA2, GABRB2, GBP2, GBP5, GIGYF2, GLIPR1L2, GMIP, GNB4, GOLGA8B, GON4L, GPR155, GPR62, GPSM2, GRAMD1A, GRIK2, GRK3, GRM8, GSG1, H2AC16, H2AC17, H2AC21, H2BC5, H3C1, HAP1, HARBI1, HAUS3, HDAC4, HDAC9, HEATR3, HECTD2, HELB, HERC2, HPS5, HPS6, HRH1, HSPG2, HTRA3, HYDIN, IBA57, IFNLR1, IGF1, IGFBP7, IGSF6, IKZF1, IKZF3, IL17RD, IL27RA, INSC, INSYN1, INTS4, IRX3, ITGA5, ITGA7, ITGB2, JCHAIN, KALRN, KATNIP, KBTBD6, KCNN3, KIAA1210, KIF18B, KIF26B, KIRREL1, KLRD1, KRT13, L1TD1, L2HGDH, LAIR1, LAT2, LENG8, LEPR, LPCAT2, LRP4, LRRC9, LRRIQ1, LSP1, LTBP2, LZTR1, MAB21L3, MACC1, MAFB, MAP1LC3C, MAPK13, MAPK8IP3, MAST3, MCF2L2, MCM7, MCTP1, MDGA1, MECOM, MELK, MEP1A, METRNL, METTL17, METTL21A, MFGE8, MICAL1, MKI67, MMP25, MMS22L, MR1, MS4A2, MS4A3, MSRB3, MST1, MUC19, MUC5AC, MUCL3, MYBL1, MYCT1, MYO15B, MYO1F, MYO1G, NAIP, NAV1, NCAPH, NDRG2, NEB, NEK2, NFKBIB, NKD1, NLRC5, NOD1, NOS1, NPAP1, NPIPA1, NRAS, NSUN4, NUDT7, NUP210L, ODF2L, OPHN1, OPRM1, OR13C3, ORC4, OTOGL, P2RY12, PABPC1L, PAM, PARD6G, PARP12, PARP15, PBX4, PCDH11Y, PDE1C, PDE2A, PDE4C, PDZRN4, PER3, PGM2L1, PHACTR4, PHF8, PIEZO1, PIGL, PIK3R1, PIPOX, PKHD1, PLCG2, PLCH1, PLEKHA2, PLEKHG4B, PLEKHG6, PLPP7, PLXNC1, PON1, POSTN, POU5F1, PPP1R12B, PPP3CC, PRKCA, PRKD3, PROM2, PRR11, PRR5, PTPN6, PTPRO, PTPRQ, PXMP4, RAP1GAP2, RAPGEF4, RASSF4, RBM41, RBMS2, RCN3, RCSD1, REPS2, RGS12, RGS14, RGS16, RHOBTB1, RHOQ, RHPN1, RIC3, RINL, RIPOR3, RLN3, RORA, RPL36A, RPTOR, RSRC2, RUNDC3B, S100A4, S100A7A, SASH3, SBK1, SCD5, SCN1A, SEMA4F, SERPINB9, SESTD1, SHC2, SHISA9, SI, SIGLEC8, SIX4, SKA1, SLA, SLAMF7, SLC12A1, SLC13A4, SLC24A4, SLC34A2, SLC38A7, SLC4A8, SLC6A17, SLC7A14, SLC9A4, SLC9C1, SLF1, SLIT2, SMAD7, SMAD9, SNX13, SPC25, SPG7, SPO11, SPRR1A, SPRTN, SPTB, SPTBN1, SSH2, ST3GAL2, ST8SIA4, STARD4, STN1, STXBP4, STXBP5, SWT1, SYNE2, SYPL2, TANC1, TAPT1, TBC1D13, TBC1D32, TBCD, TCAF2, TELO2, TENM4, TERF2, TESPA1, TET2, TEX101, TGM6, TIPE1, TMEM120B, TMEM170A, TMEM212, TMLHE, TOMM40L, TRAF3IP2, TRIM45, TRIO, TRMT9B, TRPM6, TSHR, TSHZ2, TSNAX, TTF2, TTLL3, TTLL5, TTN, TUBGCP6, TXNDC8, TYW5, UGT2B15, UGT8, ULK2, UPF2, UPK3B, USP49, VAV3, VCAN, VPS13C, VPS50, VSTM4, WDR55, WNT4, XAF1, XKR9, XPC, XPO7, ZBTB26, ZDBF2, ZDHHC18, ZFYVE9, ZKSCAN2, ZMYM3, ZMYND8, ZNF236, ZNF264, ZNF347, ZNF429, ZNF44, ZNF471, ZNF493, ZNF527, ZNF529, ZNF543, ZNF546, ZNF555, ZNF655, ZNF675, ZNF681, ZNF697, ZNF738, ZNF793, ZNF850, ZNF865, ZNF91, ZRANB2, ZSCAN2, ZYG11A, ZZEF1
Column: 41467_2024_55140_MOESM9_ESM.xlsx-Up_in_DN_CTCs-Symbol

Genes (28): AFP, AHSG, ALB, APOH, CSPG4, FABP1, FAT1, FGB, FGG, GAGE1, GAPDH, GPC3, GPR143, IL13RA2, MAGEA1, MAGEA2, MAGEA6, MAGEC2, MLANA, PMEL, PRAME, RBP4, SFRP1, SOX10, TF, TFAP2C, TNC, TYRP1
Column: 41467_2024_55140_MOESM10_ESM.xlsx-Figure_4G-HCC_ddPCR_raw_copies_per_well

Genes (32): AGR2, CHGA, CSPG4, CXCL13, CXCL14, DLL3, E2F1, EFHD1, EZH2, FAT1, FAT2, FOLH1, FOXA2, HOXB13, KLK2, KLK3, MGP, MUC16, MYC, PGR, PIP, POU3F2, SCGB2A1, SERPINA3, SFRP1, SFRP2, STEAP2, SYP, TACSTD2, TMPRSS2, TMPRSS4, WFDC2
Column: 41467_2024_55140_MOESM10_ESM.xlsx-Figure_4G-TNBC_ddPCR_raw_copies_per_well

Paper: PMC11696112 (part 1 of 3)
